Paper: PMC7770169
Gene lists read by software from the paper's tables and supplementary files (Rummagene). Names were converted to human gene symbols, whatever the organism studied; row order is not kept.

Column: fgene-11-583629.nxml--Unnamed_0
Caption: and found that most crosstalk genes had the same changes in the RNA-sequencing dataset (**Table 3**)  The FC value of crosstalk genes in GSE32591 and RNA-sequencing datasetIRF7HLA-DRAISG15PSMB8IFITM3GBP2OAS2SLC27A2SLC15A3IFI44
Genes (10): GBP2, HLA-DRA, IFI44, IFITM3, IRF7, ISG15, OAS2, PSMB8, SLC15A3, SLC27A2
